Paper: PMC11295574 (part 5 of 13)
Gene lists read by software from the paper's tables and supplementary files (Rummagene). Names were converted to human gene symbols, whatever the organism studied; row order is not kept.

Column: mmc3.xlsx-Table_S3-Unnamed_21
Genes (1193): A3GALT2, AADAC, ABCB9, ABCC3, ABHD12B, ABHD3, ABR, ACAP3, ACBD7, ACCSL, ACER2, ACKR1, ACOT7, ACR, ACRBP, ACTN1, ACTN4, ACTR3C, ACTRT3, ACVR1B, ADAM32, ADAMTS8, ADCK2, ADCY10, ADCYAP1, ADGRD2, ADGRG4, ADGRG7, ADGRL1, ADIG, ADIPOQ, ADM5, ADPRHL1, ADRA1D, ADRB1, ADRB3, ADSS1, AEN, AGAP3, AGFG2, AGR3, AHNAK, AHSA1, AIFM2, AIPL1, AJAP1, AKAP14, ALG1, ALLC, ALOX15, ALPK3, ALPL, ALX1, AMIGO2, AMN, ANKDD1B, ANKRD1, ANKRD24, ANKRD33B, ANKRD34C, ANO3, ANXA11, ANXA13, ANXA6, AOC2, AOC3, AP2S1, APOB, APOBEC1, AQP8, ARGFX, ARHGAP10, ARID3C, ARL5C, ARMS2, ART1, ART5, ASAH2, ASCL2, ASF1B, ASGR1, ASGR2, ASIC5, ASPG, ASPHD1, ASPHD2, ASTL, ATF7IP2, ATG101, ATP2B4, ATP5ME, ATP6V0A4, ATP6V0B, AVIL, B3GNT2, B3GNT3, B3GNT6, B4GALT2, BAAT, BACE2, BAHD1, BAIAP2, BANF2, BANP, BARX2, BATF, BATF3, BCAR1, BCL2L10, BCL2L12, BDNF, BEGAIN, BEND2, BEND4, BEST2, BEX5, BFSP2, BID, BMP8A, BRDT, BRMS1, BSND, BSPH1, BTBD16, C16orf54, C16orf95, C17orf67, C19orf38, C19orf67, C1QL3, C1orf94, C20orf202, C2orf66, C3orf52, C3orf62, C4orf17, C4orf50, C4orf54, C5AR1, C5orf47, C6orf141, C8B, C9, C9orf152, C9orf153, CA10, CA6, CA7, CABP1, CABP5, CACNA1A, CACNA1F, CACNA1H, CACNA1I, CACNA1S, CACNA2D4, CACNB1, CACNG3, CACNG6, CALB1, CAMK2A, CAMK2B, CAMK2N1, CAMKK1, CAP2, CAPN11, CAPN12, CARS1, CASP1, CASP5, CASP7, CASQ1, CASS4, CATIP, CATSPER4, CATSPERZ, CBLN2, CBY2, CCDC124, CCDC13, CCDC158, CCDC166, CCDC178, CCDC192, CCDC194, CCDC61, CCDC62, CCDC8, CCDC85B, CCDC85C, CCIN, CCL17, CCNB2, CCNF, CCNP, CD164L2, CD200R1, CD5L, CDC20, CDC45, CDC6, CDH22, CDHR4, CDK5R2, CDKL4, CDRT15, CEL, CELF5, CELF6, CELSR1, CENPL, CERS3, CETP, CFAP107, CFAP141, CFAP157, CFAP251, CFAP298-TCP10L, CFAP299, CFAP300, CFAP46, CFAP53, CFAP57, CFAP58, CFAP61, CFAP70, CFAP74, CFAP97D1, CFAP99, CFP, CHAF1A, CHAF1B, CHLSN, CHMP4C, CHORDC1, CHRM1, CHRNA1, CHRNA10, CHRNA5, CHST13, CHST8, CIB4, CIBAR2, CILP2, CIMAP2, CIMIP1, CIMIP2C, CIMIP7, CKMT2, CLCN1, CLDN6, CLEC18B, CLEC19A, CLEC2A, CLPSL1, CLRN2, CLRN3, CLSPN, CLXN, CMTM4, CNFN, CNGB1, COL10A1, COL5A1, COLEC11, COMP, COPZ2, CORIN, CORO1A, COX19, COX6A2, COX7B2, COXFA4L3, CPA4, CPA5, CPLANE2, CPLX4, CPN1, CPNE6, CPNE8, CPNE9, CPXM2, CRACDL, CRIP2, CRTC1, CRX, CRYBA2, CRYBB1, CRYBB2, CRYM, CSDC2, CSNK1A1L, CSNK1G1, CTCFL, CTDSPL, CTRB1, CTXN1, CUX2, CYP19A1, CYP1A2, CYP1B1, CYP26C1, CYP2B6, CYP2C19, CYP39A1, CYP46A1, CYP4A22, DAND5, DCAF4L1, DCDC1, DCLK3, DCST1, DCUN1D3, DDN, DDX20, DEF6, DEFB119, DEFB126, DES, DGAT2, DGKZ, DHDH, DHH, DLG4, DLGAP2, DLGAP3, DMC1, DMTN, DNAAF3, DNAH10, DNAJA4, DNAJB13, DNAJC5G, DNLZ, DOC2A, DOC2B, DOK3, DPF1, DPPA3, DPPA4, DPYS, DRC7, DSG3, DUOXA1, DUSP13B, DUSP4, DYRK3, EBI3, ECE1, EDC4, EDF1, EDN2, EEF1A2, EFCAB12, EFCAB3, EFR3B, EGR1, EGR2, EGR4, EHBP1L1, EHD2, EIF2B5, ELF3, ELMOD1, EMX1, ENC1, ENPEP, EPB41L4B, EPHX3, EPN1, ERI2, ERICH4, ERICH6B, ERVMER34-1, ERVV-2, ESPNL, ETV3, EVPL, EXPH5, F10, F2RL3, F7, FAM110C, FAM117A, FAM153A, FAM163A, FAM163B, FAM194C, FAM209A, FAM227A, FAM237A, FAM3B, FAM53A, FATE1, FBXL8, FBXO32, FBXO34, FBXW9, FCGR2B, FCN3, FCRL6, FERMT3, FES, FETUB, FFAR4, FGF18, FGF5, FITM1, FNDC9, FOXB1, FOXD4, FOXD4L1, FOXO6, FOXP3, FPR2, FREM3, FRMPD2, FSCN3, FST, FSTL4, FUT1, FUT6, FXYD2, FXYD3, FXYD5, FXYD7, G6PC1, GABRA5, GABRB3, GABRD, GABRP, GAGE10, GAL3ST2, GALNT9, GARIN1A, GARIN2, GAS7, GAST, GATB, GCNA, GCNT4, GDF7, GDNF, GDPD3, GFRA2, GGT1, GGTLC1, GJA3, GJB3, GJD4, GLDC, GLIS1, GLRA3, GMFG, GNAL, GNB1L, GNB5, GNG3, GNLY, GNRH2, GOLT1A, GOT1L1, GPBAR1, GPN1, GPR132, GPR153, GPR156, GPR26, GPR6, GPR68, GPX3, GPX8, GRAMD4, GREP1, GRHL1, GRIN1, GRIN3B, GRK1, GRK7, GSG1L2, GYS2, GZMA, GZMM, H2BW2, HABP2, HAL, HCRTR1, HDC, HECW1, HGD, HHIPL1, HHLA1, HK3, HMCN2, HORMAD1, HPCAL1, HPX, HRCT1, HS6ST1, HSD17B2, HSF5, HSH2D, HSPA4L, HSPB1, HSPBP1, HSPE1-MOB4, HTR3A, HTR3B, HTR3C, HTR6, HYDIN, HYPK, ICAM4, ICAM5, IFI35, IGLL1, IGSF22, IL12RB2, IL13, IL17REL, IL22RA2, IL2RB, IL34, IL40, IL4I1, IL5RA, IL9R, ILDR2, INHBC, INHBE, INKA2, INPP5A, IQCF1, IQSEC2, IRF4, ISG20, ISM2, ISY1-RAB43, ITGA10, ITGA2B, ITGB1BP2, ITGB6, ITPK1, ITPKA, ITPRIPL1, IYD, JADE2, JAKMIP1, JCAD, JDP2, JMJD6, JPH2, JPH3, JSRP1, KAZALD1, KCNAB2, KCNB1, KCNF1, KCNG1, KCNG3, KCNH3, KCNH4, KCNIP3, KCNJ14, KCNJ4, KCNJ6, KCNK1, KCNK12, KCNK3, KCNK4, KCNK5, KCNN1, KCNN3, KCNN4, KCNQ2, KCTD14, KCTD4, KIAA1549L, KIAA2012, KIF12, KIF17, KIF21B, KIF2C, KIF4B, KISS1, KLC3, KLF1, KLF10, KLHL25, KLHL26, KLHL30, KLK14, KLK5, KLRD1, KPNA7, KREMEN2, KRT34, KRT5, KRT7, KRT81, LAG3, LAMB1, LAMB4, LAMP3, LASP1NB, LAX1, LCN15, LCN8, LCT, LDLRAD1, LGALS4, LGALS9, LGI4, LHX2, LIAT1, LIF, LIM2, LIMS2, LIN28B, LINGO1, LINGO3, LLGL2, LMAN1L, LMX1A, LNX1, LRG1, LRGUK, LRIT3, LRRC23, LRRC43, LRRC53, LRRC56, LRRIQ1, LRRN4CL, LRTM3, LSMEM1, LTBP2, MAB21L3, MAFA, MAGEC3, MAIP1, MALL, MAN1C1, MAP1A, MAP1S, MAPK15, MAPK4, MARVELD2, MASP2, MAST3, MATK, MBOAT7, MC1R, MCM10, MCOLN3, MCRIP1, MEFV, MEIS3, MET, MFSD2A, MGAT3, MGAT5B, MINDY4B, MIP, MISP, MIXL1, MLIP, MLLT1, MLXIPL, MMP7, MOGAT3, MOS, MPL, MPP4, MRGPRX2, MRPL28, MRPL54, MRTFB, MS4A8, MSANTD1, MSH4, MST1R, MUC17, MUC19, MVP, MYBPC3, MYBPHL, MYH8, MYL4, MYL5, MYLK3, MYLK4, MYO15A, MYO1A, MYO7A, N4BP3, NAA11, NAPA, NBPF20, NCBP2L, NCCRP1, NDUFB7, NDUFC2-KCTD14, NECTIN3, NECTIN4, NEK2, NEURL1, NEURL1B, NEXN, NFATC1, NFILZ, NGEF, NHERF4, NHLH1, NHSL3, NIBAN3, NLRP11, NLRP8, NMRK2, NOBOX, NOCT, NOS2, NOTO, NOVA2, NOXRED1, NPAS4, NPC1L1, NPHP1, NPIPA7, NPIPB6, NPIPB9, NPPA, NPTXR, NPW, NR1I2, NR5A1, NRGN, NRN1, NT5DC4, NTSR1, NUMBL, NWD1, NWD2, NXPE2, NXPH4, OAZ3, OC90, OCM, ODAD3, OIT3, OLFM2, ONECUT3, OPN1LW, OPTC, OR6A2, OSBPL1A, OTOGL, OTUB1, OTUB2, OVCH1, OXT, OXTR, P4HA2, PA2G4, PABPC1L, PABPC1L2A, PALM, PAM16, PASD1, PCDH1, PCDHB8, PCSK1, PDE2A, PDE4A, PDE4C, PDE6G, PDIA6, PDLIM2, PDP1, PDZD4, PEPD, PER2, PEX19, PGA4, PGBD5, PHACTR1, PHYHIP, PIK3C2G, PILRA, PIP4K2C, PIP5K1C, PIP5KL1, PITPNM2, PKDCC, PKN3, PLA2G12B, PLA2G4D, PLA2G4E, PLAC8L1, PLCD3, PLD3, PLEK2, PLEKHA6, PLEKHF2, PLOD1, PLXND1, PNLDC1, PNMA5, PNMT, PNPLA1, POLD1, POLN, POTEH, POTEI, POU2F2, POU5F1B, PPARG, PPEF1, PPEF2, PPM1F, PPM1J, PPP1R13L, PPP1R14D, PPP1R42, PPP1R7, PPP2R2C, PPP4R4, PRB1, PRB2, PRDM15, PRICKLE2, PRICKLE3, PRKAG1, PRKAG2, PRKAG3, PRKAR1B, PRKCG, PRKCZ, PRKD2, PRKG2, PRLR, PRMT8, PROKR2, PROSER2, PROSER3, PRR15, PRR19, PRR36, PRRX2, PRSS38, PSMD9, PSTPIP1, PSTPIP2, PTCHD1, PTGER3, PTGES3, PTGIR, PTK2B, PTPN3, PTPN6, PTPRF, PTPRH, PTPRQ, PWWP3B, PYDC1, PYGL, PYY, R3HDM1, RAB11FIP1, RAB11FIP4, RAB17, RAB39A, RAB3A, RAB40AL, RAB40C, RAD51AP2, RAD54L, RAG1, RAI1, RAP1GAP2, RAPGEFL1, RAPSN, RARA, RASAL1, RASGEF1A, RAX2, RBBP8NL, RBFOX3, RCVRN, RDH10, RDH8, REP15, RERGL, RFPL3, RFTN1, RFX6, RHEBL1, RHO, RHOBTB2, RHOD, RILPL1, RILPL2, RIN1, RIPK4, RND1, RNF183, ROPN1L, RRAD, RRH, RRP7A, RSPH1, RSPH10B, RSPH10B2, RSPH3, RSPH6A, RTN4RL1, RTN4RL2, RUVBL2, S100A12, S100A7, S100P, SACK1C, SACK1D, SACK1E, SACK1F, SACK1H, SAG, SAMD7, SAXO5, SBK1, SBK2, SCGB3A2, SCN3B, SCN4A, SCPPPQ1, SCT, SDR16C5, SEC14L2, SELENOV, SEMA4D, SEPTIN12, SERPINA11, SERPINB2, SERPINC1, SERPINE2, SERPINF2, SFN, SGK2, SGSM1, SH2D4B, SHANK1, SHANK2, SHCBP1, SHKBP1, SHROOM3, SIM1, SIRPD, SIX4, SLA2, SLAMF1, SLC12A3, SLC13A2, SLC17A7, SLC22A1, SLC22A13, SLC22A14, SLC22A7, SLC25A19, SLC25A31, SLC25A42, SLC25A52, SLC28A1, SLC29A3, SLC29A4, SLC2A2, SLC30A3, SLC30A8, SLC36A2, SLC37A1, SLC39A14, SLC43A1, SLC45A4, SLC4A11, SLC52A1, SLC5A5, SLC60A1, SLC67A1, SLC6A3, SLC7A9, SLC8A2, SLIT3, SMAD1, SMAD3, SMIM12, SMIM47, SMPD3, SNCG, SNX31, SORBS2, SOWAHA, SOWAHB, SOX30, SPACA3, SPAG6, SPANXN4, SPATA2L, SPATA32, SPDYC, SPEG, SPEM1, SPIB, SPINK14, SPMAP2L, SPMIP10, SPMIP6, SPMIP9, SPOCD1, SPON2, SPPL2C, SPRED3, SPTB, SPTBN2, SQOR, SSC4D, SSC5D, SSMEM1, SSTR5, SSUH2, ST14, ST20-MTHFS, ST8SIA2, ST8SIA3, STAC3, STAP1, STIP1, STK32C, STK40, STON1-GTF2A1L, STUM, STXBP2, STYK1, SULT2A1, SULT2B1, SUMO3, SUSD2, SV2B, SYCE2, SYCE3, SYN1, SYNE4, SYNGR4, SYNPO, SYP, SYT3, SYT5, SYT7, SYTL1, TACSTD2, TAF1L, TAF7L, TAFA1, TAMALIN, TARM1, TAS2R7, TBC1D28, TBX19, TBX5, TCAP, TCL1B, TCOF1, TDRD12, TECTA, TEKT5, TERB1, TESPA1, TET3, TEX29, TEX35, TG, TGFBR3L, THBS1, THY1, TIFAB, TINAG, TINCR, TIPE1, TJP3, TLCD2, TM6SF2, TMC4, TMCO2, TMEM132D, TMEM161A, TMEM184A, TMEM215, TMEM236, TMEM253, TMEM38A, TMEM82, TMEM95, TMPRSS11E, TMPRSS13, TMPRSS3, TMPRSS7, TMPRSS9, TNFRSF11A, TNFRSF13B, TNFRSF8, TNFSF13B, TNNC2, TNS4, TOLLIP, TOM1L1, TP53AIP1, TPH2, TPPP, TPRG1, TRAIP, TRAM2, TRARG1, TRERF1, TRIM54, TRIM63, TRIM71, TRIM72, TRPC5, TRPV4, TSPYL4, TTC6, TTLL8, TUBA4A, TUBB8B, TWIST2, TYRO3, UCP3, ULBP1, ULBP2, ULBP3, UNC13A, UNC5A, UPK1A, UROC1, USP50, UTF1, UTS2, VASN, VCX3B, VHLL, VILL, VIPR1, VIT, VNN2, VPS37B, VSTM1, WDR45, WDR62, WDR86, WFIKKN1, WNT10A, WNT3A, WNT6, WT1, WWC1, XCR1, XG, XYLT1, YJEFN3, ZBP1, ZBTB46, ZBTB7C, ZDHHC11, ZDHHC14, ZDHHC19, ZDHHC23, ZFAND2A, ZFP69B, ZFYVE28, ZMAT2, ZMYND10, ZNF343, ZNF560, ZNF574, ZNF600, ZNF697, ZNF701, ZNF705A, ZNF771, ZNF808, ZNF816, ZNF831, ZNG1F, ZP4, ZSCAN10

Column: mmc3.xlsx-Table_S3-Unnamed_24
Genes (1195): AACS, AADACL4, AANAT, ABCA10, ABCA6, ABCA7, ABCC12, ABCC3, ABCC8, ABCG5, ABCG8, ABHD11, ABHD12B, ABLIM2, ABRA, ACER2, ACOT4, ACTN1, ADAD2, ADAM11, ADAM23, ADAM29, ADAMTS16, ADAMTS3, ADAMTS8, ADCYAP1, ADGRA2, ADGRF5, ADGRG4, ADORA1, ADRA1D, ADRB1, AFAP1L1, AGBL4, AHRR, AHSG, AKAP12, AKAP5, ALDH8A1, ALLC, ALOX15B, ALPL, ALS2, ALS2CL, AMPD3, AMY2A, ANKRD18B, ANKRD24, ANKRD27, ANKRD30A, ANKRD30B, ANKRD33, ANKRD33B, ANKRD34C, ANKRD35, ANKRD62, ANKRD7, ANO3, ANTXR2, ANXA11, AP1G2, AP1S3, APLF, APOB, APOL2, AQP9, ARC, AREG, ARGFX, ARHGAP10, ARHGAP26, ARHGEF25, ARHGEF28, ARHGEF3, ARL17B, ARMC3, ARMC9, ARRDC2, ART3, ASB18, ASB2, ASCL2, ASGR2, ATF7IP2, ATP2B2, ATP4A, ATP6V1H, ATP8B1, ATRNL1, AXIN1, B4GALNT3, B9D1, BAAT, BAIAP2, BAIAP3, BANK1, BARX2, BATF3, BCO1, BDH1, BDNF, BEAN1, BEGAIN, BHLHE40, BHMT2, BICDL1, BMAL1, BMAL2, BMP8A, BMPER, BRINP1, BRINP2, BSN, BSND, BTC, BTNL8, BTNL9, C10orf67, C11orf87, C12orf42, C14orf132, C1RL, C1orf115, C2CD4C, C2orf80, C3orf52, C3orf80, C4BPB, C4orf50, C4orf54, C5orf34, C5orf47, C6orf141, C8orf90, CA10, CA11, CA4, CA7, CABCOCO1, CABP1, CACNA1C, CACNA1F, CACNA1S, CACNA2D3, CACNG3, CADPS2, CALHM1, CALHM2, CAMK1D, CAMK1G, CAMK2A, CAMKK1, CAMKK2, CAPN12, CAPS2, CATIP, CATSPERB, CBLN2, CBY2, CCDC116, CCDC13, CCDC158, CCDC175, CCDC178, CCDC192, CCDC22, CCDC24, CCDC3, CCDC57, CCDC68, CCIN, CCKBR, CCL28, CCNO, CCNYL1, CCPG1, CCR10, CCR6, CD200R1, CD300LF, CD3G, CDC25B, CDC40, CDC6, CDCP1, CDCP2, CDH18, CDH22, CDH8, CDK5RAP1, CDK6, CDKL5, CDX1, CDYL2, CELA1, CELF6, CERKL, CERS3, CES4A, CFAP119, CFAP221, CFAP251, CFAP299, CFAP46, CFAP52, CFAP54, CFAP57, CFAP61, CFAP65, CFAP74, CFAP92, CFAP99, CHAF1B, CHI3L1, CHIT1, CHMP4C, CHN1, CHODL, CHST13, CIB4, CIMAP1D, CIMAP2, CIMIP5, CIT, CKMT1B, CLDN16, CLDN3, CLDN4, CLEC10A, CLEC2L, CLEC4F, CLRN1, CLRN2, CLSPN, CMTM4, CNGB1, CNKSR2, CNTN3, CNTNAP1, COBL, COG1, COL10A1, COL23A1, COL24A1, COL28A1, COL5A1, COL5A2, COL6A1, COLEC10, COLEC11, COLQ, CORO6, COX7A2L, CPEB1, CPNE4, CPNE9, CPXM2, CRACDL, CREG2, CRHR1, CRHR2, CRYBA2, CRYBA4, CRYBB1, CRYBB3, CRYGN, CRYL1, CRYM, CSRP3, CTNNAL1, CTNND1, CTRC, CTSS, CTTN, CTXN3, CUX2, CYP1B1, CYP24A1, CYP2B6, CYP2C19, CYP46A1, CYP4A11, CYP4A22, CYP4F2, CYP4F3, CYP4X1, CYP4Z1, CYP8B1, CYS1, DAB2IP, DAGLA, DAW1, DAZ2, DAZL, DBNDD1, DCAF6, DCBLD1, DCC, DCDC1, DCLK3, DCSTAMP, DCUN1D3, DDRGK1, DENND3, DGKA, DGKB, DGKZ, DLGAP2, DLGAP3, DLX4, DMRT3, DNAAF1, DNAAF11, DNAH14, DNAH5, DNAH6, DNAH7, DNAH9, DNAJC5G, DNMT3L, DOC2A, DPEP3, DPT, DPYS, DRC11, DRC2, DRC4, DRGX, DRP2, DSG3, DUSP6, DYNLT5, DYSF, E2F3, ECE1, EFCAB6, EFCAB8, EFHC2, EFNA5, EFR3B, EGF, EGR3, EGR4, ELANE, ELAVL4, ELOVL3, EME2, EML6, EMX1, ENC1, ENPEP, ENPP5, EPB41L3, EPB41L4B, EPHA10, EPHA4, EPHX4, EPN3, ERC2, ERCC1, ERFE, ERVV-2, ESYT3, ETS2, ETV7, EXPH5, EXTL1, F2RL3, F5, FABP12, FADS6, FAM13A, FAM153A, FAM162B, FAM163A, FAM178B, FAM209B, FAM237A, FAM78A, FAM81A, FAM9C, FAP, FAT3, FBXO32, FBXO33, FBXO34, FBXO40, FCN3, FETUB, FFAR4, FGF22, FGF23, FGF5, FGF8, FHAD1, FHL2, FIGLA, FLACC1, FLRT2, FMN1, FOCAD, FOSL2, FREM3, FRMD6, FRMD8, FRMPD2, FSD1, FSHR, FSIP1, FSTL4, FTCD, FUT1, FYB2, FYRD1, G6PC1, GABBR2, GABRA6, GABRD, GABRG2, GALNT17, GALNT3, GALNT9, GALNTL5, GAP43, GAPT, GAS2, GATA4, GATB, GBA1, GCNT4, GDF7, GFOD1, GJD4, GLB1L3, GLIS1, GLIS3, GLP2R, GLRA3, GLRB, GLS2, GML, GMNC, GNB5, GNG13, GPA33, GPAT3, GPATCH2, GPR180, GPR20, GPR26, GPR55, GPR6, GPR68, GPX3, GRAMD1B, GRB7, GREP1, GRHL1, GRIA3, GRIN2A, GRM2, GSDMB, GSG1L, GSG1L2, GSTA1, GSTO2, GSTT2, GYG2, GYPB, GYPE, HABP2, HAO2, HCRTR1, HDC, HECW1, HHAT, HHLA2, HIPK4, HOMER1, HOPX, HORMAD1, HOXD3, HR, HRH1, HRH2, HS6ST2, HS6ST3, HSPB3, HTR1B, HTR2A, HTR3B, HTR4, HTR6, ICA1, ICAM5, IFFO1, IFT122, IGSF10, IGSF9B, IL17REL, IL1RAP, IL22RA1, IL34, IL36B, IL36R, ILDR2, INCENP, INHA, INKA2, INSL5, INTS1, IPO5, IQCH, IQSEC2, IRAG2, ITGAD, ITPKA, ITPR1, IYD, IZUMO3, JAK3, JCAD, JCHAIN, JPH1, JPH4, JSRP1, KALRN, KCNA1, KCNAB2, KCNB1, KCNB2, KCNG1, KCNG3, KCNG4, KCNH1, KCNH3, KCNH4, KCNH5, KCNIP3, KCNIP4, KCNJ1, KCNJ15, KCNK1, KCNK12, KCNK15, KCNK4, KCNMA1, KCNN1, KCNQ2, KCNQ5, KCNS1, KCNS2, KCNT1, KCNV1, KCNV2, KCTD1, KCTD16, KHDRBS2, KHDRBS3, KIAA0930, KIAA1549, KIAA1549L, KIAA1671, KIAA2012, KIF12, KIF17, KIF9, KLHL10, KLHL3, KLK15, KLK5, KLK7, KNCN, KNG1, KREMEN2, KRT1, KRT5, KRT81, KRTAP5-9, KRTDAP, KSR2, LAMA2, LAMB1, LCN15, LCN8, LDB2, LGI4, LIMD2, LIN28B, LINGO2, LINGO3, LMTK2, LNX1, LONRF2, LPO, LRCOL1, LRFN5, LRRC2, LRRC28, LRRC53, LRRC66, LRRC8E, LRRC9, LRRIQ1, LRRK1, LRRK2, LRRTM4, LRTM1, LTC4S, LTK, LURAP1, LYRM4, LYZL1, LYZL4, LZTFL1, LZTS1, LZTS3, M1AP, MAEL, MAFK, MAL2, MAN1C1, MAOB, MAPK11, MAPK15, MAPK4, MARCHF10, MAST3, MAST4, MATK, MCHR2, ME1, MED12L, MED8, MEFV, MEIS3, MELTF, MET, METTL21C, MGAT5B, MICAL2, MLIP, MLXIPL, MMP17, MORN1, MOV10L1, MPHOSPH9, MPL, MPO, MPP4, MPP7, MRAP2, MROH1, MRTFB, MS4A15, MS4A8, MTA3, MTCL1, MTMR12, MUC12, MUC15, MUC19, MUCL1, MYBPC1, MYH10, MYH9, MYL5, MYLK, MYLK3, MYO5C, MYOM2, MYOZ2, NAGPA, NCBP2L, NCEH1, NCR3LG1, NDFIP2, NDST3, NECAB1, NECTIN3, NEDD9, NEFM, NEK10, NEK2, NEURL1, NEUROD1, NFILZ, NGEF, NIN, NIPAL1, NIPAL2, NLK, NME5, NME9, NMRK1, NOBOX, NOS2, NOX4, NOXA1, NPAS2, NPAS4, NPHP4, NPIPB7, NPTX2, NPY1R, NR3C1, NR4A3, NREP, NRG1, NRG4, NRGN, NRN1, NTNG1, NTRK3, NUAK1, NWD2, OAZ3, OCA2, OLFM1, OLFM3, ONECUT2, OPN3, OPRD1, OPRM1, OR14I1, OR2D2, OR2L13, OR2W3, OR9Q1, OTOGL, OTUB2, OVOL2, OXGR1, OXR1, P2RX2, P2RX6, P2RY14, P2RY6, PADI4, PAH, PAK1, PAMR1, PANX3, PAPSS2, PARM1, PAX7, PCED1B, PCSK1, PDE10A, PDE1B, PDE2A, PDE4C, PDE6H, PDE7B, PDIA5, PDK3, PDP1, PDZD2, PDZD7, PEPD, PEX5L, PFKFB3, PGBD5, PGLYRP1, PHACTR1, PHLDA2, PHLPP2, PI15, PI4KA, PIK3C2G, PIN1, PIP4K2C, PIR, PITPNM2, PKD1, PKDCC, PKIG, PKMYT1, PKNOX2, PLA2G2C, PLA2G4A, PLA2G4E, PLA2G7, PLA2R1, PLAG1, PLCB1, PLCH2, PLEC, PLEKHA2, PLEKHA6, PLEKHD1, PLEKHG5, PLEKHG6, PLEKHM3, PLEKHS1, PLXND1, PNMA3, PNMA5, PNMT, PNPLA5, POLN, POLR3G, POPDC3, POTEF, POTEH, POU6F2, PPARGC1B, PPEF1, PPFIA4, PPIP5K1, PPL, PPM1L, PPP1R14C, PPP1R16B, PPP1R21, PPP1R36, PPP2R2C, PPP4R4, PRB1, PRB2, PRDM7, PRDM8, PREP, PRICKLE1, PRKAG2, PRKAR1B, PRKCB, PRKCD, PRKG2, PRMT8, PROSER3, PRPS2, PRSS3, PRSS57, PRTN3, PTGER1, PTGER3, PTGS2, PTH2R, PTK2B, PTPN14, PTPN3, PTPRF, PTPRK, PTPRQ, PTPRR, PWWP3B, R3HDM1, R3HDML, RAB11FIP1, RAB15, RAB17, RAB27B, RAB37, RAB3D, RAB40C, RAB44, RAD51AP2, RAD54B, RAD54L, RAET1L, RAP1GAP, RAP1GAP2, RAPGEF5, RAPGEFL1, RARB, RASAL1, RASGEF1A, RASGRF1, RASGRP1, RASSF6, RAX, RBFOX3, RBP5, RBPJL, RCAN2, RCOR2, REEP3, RELB, RELL2, RFPL2, RFTN1, RFX6, RFX8, RGN, RGPD8, RGS14, RGS4, RGS6, RGS7, RHCG, RHEBL1, RHOBTB1, RHOBTB2, RHPN1, RILPL2, RIMKLA, RIMS3, RIN1, RIT2, RNF112, RNF175, RNF207, RNF212, RORB, ROS1, RPGRIP1L, RPH3AL, RRP12, RSPH1, RSPH3, RTKN2, RTN4RL1, RTN4RL2, RTP1, RUNDC1, RYR2, SACK1H, SATL1, SCAI, SCN8A, SCPEP1, SCTR, SDR16C5, SEC14L5, SEC16B, SEC24D, SEPTIN9, SERPINA11, SERPINI2, SGMS2, SGPP2, SH2B3, SH2D5, SH3BGRL2, SH3BP1, SH3GL2, SH3RF2, SHCBP1, SHROOM3, SIAE, SIDT1, SIM1, SIPA1L1, SKAP2, SLC12A1, SLC12A8, SLC17A7, SLC20A1, SLC22A1, SLC22A10, SLC22A13, SLC22A14, SLC22A24, SLC22A25, SLC22A6, SLC22A8, SLC22A9, SLC24A4, SLC25A34, SLC25A37, SLC25A45, SLC26A4, SLC26A8, SLC2A13, SLC2A6, SLC30A3, SLC30A8, SLC35D4, SLC35F3, SLC36A1, SLC38A11, SLC39A14, SLC39A8, SLC43A1, SLC45A4, SLC46A2, SLC5A1, SLC5A4, SLC60A1, SLC67A1, SLC6A17, SLC6A7, SLC8A2, SLC8B1, SLCO2A1, SLCO4A1, SLIT3, SMAD3, SMCO2, SMIM24, SMIM36, SMIM43, SMPX, SMYD2, SNAP25, SNCG, SND1, SNED1, SNTB2, SNX10, SNX8, SOHLH1, SORBS2, SORL1, SOWAHB, SOX7, SPA17, SPACA1, SPAG6, SPAM1, SPATA7, SPATS2, SPECC1, SPEF1, SPINK2, SPMAP2L, SPMIP10, SPMIP2, SPON2, SPRED2, SPTBN2, SPTSSB, ST6GALNAC5, ST8SIA5, STAMBPL1, STAT4, STAT6, STEAP2, STK32C, STMND1, STPG1, STRC, STRIP2, STS, STX1A, STXBP5L, STYK1, SULT1A2, SUSD4, SUSD5, SV2B, SYNPO, SYNPO2, SYT12, SYT16, SYT7, SYTL2, TACSTD2, TAF4B, TAF7L, TAFA1, TAMALIN, TBC1D1, TBC1D10C, TBC1D26, TCERG1L, TCL1A, TCP10L, TDO2, TDRD5, TDRD9, TEAD4, TEC, TEKTL1, TERT, TESC, TESPA1, TEX29, TGFBR3L, TGM3, THBS3, THPO, TIGAR, TINAG, TLE1, TMEM132D, TMEM163, TMEM212, TMEM232, TMEM26, TMEM266, TMEM38A, TMEM52B, TMEM61, TMEM64, TMEM67, TMOD1, TMPRSS7, TNFRSF11A, TNFRSF14, TNFRSF18, TNFRSF25, TNNC2, TNNI3K, TNNT2, TOLLIP, TOM1L1, TP53TG3C, TP53TG3D, TPBG, TPH2, TPK1, TPO, TPRG1, TPST2, TRAF3, TRAM2, TRHDE, TRIM17, TRIM49D1, TRIM54, TRIM77, TRIML2, TRPC6, TRPM2, TSGA10, TSPAN17, TSPAN32, TSPAN33, TSPYL6, TTC12, TTC24, TTC39A, TTC6, TTF2, TTLL11, TWIST1, TWIST2, TXK, TYR, TYRO3, TYRP1, UMODL1, UNC13B, UNC5A, UNC5D, UNC93A, URGCP-MRPS24, UROC1, USP28, USP43, VCX3B, VEGFD, VIPR1, VIPR2, VPREB3, VPS13A, VPS9D1, VSNL1, VWA3A, WDR62, WDR64, WFDC8, WFIKKN1, WFIKKN2, WIPF2, WNT10A, WNT10B, WNT2, WNT3A, WNT6, WNT8A, WSCD2, WT1, XKR9, XYLT1, YBX2, ZBBX, ZBTB46, ZBTB7C, ZC3H12D, ZDHHC11, ZDHHC23, ZFAT, ZFPM2, ZFYVE28, ZNF19, ZNF208, ZNF215, ZNF365, ZNF385B, ZNF420, ZNF521, ZNF541, ZNF544, ZNF563, ZNF697, ZNF831, ZNF846, ZNF860, ZNF878, ZNG1F, ZP2, ZRANB3

Column: mmc3.xlsx-Table_S3-Unnamed_26
Genes (1325): A3GALT2, ABCC12, ABI3BP, ABRACL, ACADVL, ACAP1, ACE, ACKR1, ACOT12, ACTA1, ACTN2, ACVR2A, ADAD1, ADAM11, ADAM18, ADAM7, ADAMTS8, ADAMTSL3, ADCY1, ADD2, ADGRB3, ADGRF4, ADPRS, AFF2, AGBL5, AGRN, AHRR, AICDA, AIM2, AKR1C3, AKR1C4, AKT3, AMIGO2, AMMECR1, ANAPC15, ANK2, ANKDD1B, ANKRD18A, ANKRD27, ANKRD34C, ANKRD45, ANKS1B, ANO3, AP4M1, APOB, APOBEC1, APOBEC4, AQP7, ARG1, ARHGAP15, ARHGAP20, ARHGAP32, ARHGAP33, ARHGAP39, ARHGAP44, ARID3C, ARMC12, ARMC3, ARMH4, ARPP21, ARRDC1, ARVCF, ASCL2, ASCL5, ASIC5, ASPHD2, ASXL3, ATG16L2, ATG9B, ATP23, ATP2A3, ATP4A, ATP5IF1, ATXN1, AUNIP, AVPR1B, AZIN2, AZU1, B3GNT4, B4GALT2, BAIAP2L1, BAIAP2L2, BARX2, BBIP1, BBLN, BCKDHA, BCL11A, BCS1L, BEAN1, BEGAIN, BEST4, BFSP1, BHLHE22, BICDL1, BMAL2, BMPER, BOC, BPIFB4, BRINP1, BRME1, C10orf105, C11orf24, C12orf42, C16orf95, C19orf73, C1GALT1, C1QTNF8, C1QTNF9B, C1R, C1S, C20orf202, C2CD2L, C2CD4A, C2CD4D, C2orf78, C3orf22, C4orf46, C4orf50, C5orf52, C6orf141, C8orf34, C9orf50, CA11, CABP5, CACNA1B, CACNA1C, CACNA1G, CACNA1I, CACNA1S, CACNA2D1, CACNB3, CACNB4, CACNG8, CADM3, CADPS2, CALHM2, CALHM6, CALML4, CALN1, CAMK1, CAMK2A, CAMKV, CAMSAP3, CAND2, CAPSL, CARMIL3, CARNMT1, CASP1, CASZ1, CATSPER3, CATSPERB, CATSPERZ, CC2D1A, CCDC122, CCDC138, CCDC146, CCDC157, CCDC158, CCDC171, CCDC24, CCDC3, CCDC40, CCDC74A, CCDC85A, CCDC85B, CCDC88A, CCKBR, CCN3, CCNP, CCNYL1, CCSER1, CD1D, CD276, CD300E, CD47, CD79A, CDC50B, CDC7, CDH10, CDH11, CDH8, CDK5R1, CDKL5, CDKN2D, CDYL2, CEBPE, CELF2, CELF3, CELF4, CELF5, CENPO, CENPW, CENPX, CEP135, CEP15, CERKL, CES5A, CFAP100, CFAP119, CFAP251, CFAP65, CFAP73, CFAP97D1, CFHR5, CGA, CGREF1, CHAC2, CHAT, CHGB, CHN2, CHP1, CHP2, CHRM2, CHST2, CHST4, CHST8, CHSY3, CIB2, CIB3, CIDEB, CIDEC, CLCNKA, CLCNKB, CLDN16, CLEC12B, CLEC1B, CLMP, CLPSL2, CLRN2, CLSPN, CLSTN2, CLXN, CMTM3, CNBD1, CNGA4, CNIH3, CNKSR2, CNPY2, CNTN3, CNTNAP5, COL12A1, COL22A1, COL9A3, COLEC10, COMMD3-BMI1, COMTD1, CORO2A, CPN2, CPNE6, CPNE7, CRACD, CREB3L1, CRIP2, CRISP2, CRMP1, CRYBB1, CRYGB, CRYGD, CSAD, CSGALNACT1, CSMD2, CSPG5, CTSV, CUL7, CXADR, CXCL1, CXXC4, CYB561, CYP1B1, CYP26A1, CYP26B1, CYP27C1, CYP2A7, CYTH3, DALRD3, DAW1, DAZ2, DCAF12L1, DCAF12L2, DCBLD1, DCBLD2, DCC, DCLK1, DCLK3, DDIAS, DDX43, DECR2, DENND6B, DGAT2, DGKH, DGKI, DIAPH2, DISP1, DKK2, DLEU7, DLG2, DLG5, DLGAP4, DMD, DMTN, DNAAF4, DNAAF6, DNAH3, DNAH5, DNAH7, DNAJC1, DNAJC5G, DNMT3L, DOK5, DPCD, DPY19L1, DPY19L2, DPYD, DPYS, DPYSL3, DPYSL5, DRAXIN, DRC2, DRC7, DRD3, DSC2, DSC3, DSCC1, DSG2, DSG3, DTX4, DUOX1, DUSP18, DUSP23, DUSP9, DYNC1I1, DYNLL1, DYRK2, DYRK3, DZANK1, ECHDC3, EDN2, EEF1A1, EEF1B2, EEF1G, EEIG2, EFCAB10, EFCAB13, EFCAB3, EFNA5, EFNB2, EFNB3, EHBP1L1, EI24, ELAPOR1, ELMOD1, ELOVL3, EMG1, EML4, EMX1, ENOX1, ENPEP, ENTPD8, ENTREP2, ENTREP3, EPCAM, EPHA4, EPHA5, EPHB2, EPS8L1, ERICH3, ERN2, ERVMER34-1, ESRP1, ETV1, ETV2, EXD1, EXOC3L1, EXOC3L4, F11R, F12, FAABTP, FAAP20, FAAP24, FADS3, FAM151B, FAM162B, FAM171A2, FAM20A, FAM227A, FAM237A, FAM241A, FAM78B, FAM81A, FAT3, FATE1, FBLIM1, FBN3, FBXL13, FBXL2, FBXL6, FBXO17, FBXO32, FBXW12, FBXW7, FCMR, FCRL2, FCRL6, FDXR, FETUB, FEZF2, FGD3, FGD6, FGF10, FGF11, FGF12, FGF13, FGF16, FGF17, FHIP1B, FHL1, FILIP1, FJX1, FKBP1B, FLNB, FNBP1L, FNDC11, FNDC9, FOXP1, FOXP2, FOXP3, FRMD4A, FRMPD4, FSIP1, FSTL5, FTH1, FTL, FUT1, FUT7, FXYD1, FXYD5, FXYD7, FZD1, GABRA2, GABRA4, GABRA5, GABRB1, GABRB3, GABRG1, GAL, GAL3ST4, GAN, GAP43, GBA2, GCK, GDA, GDAP1L1, GDPD2, GFOD2, GFRA2, GFRA4, GFY, GGACT, GGH, GGT6, GHR, GJA3, GJC1, GLT8D2, GLYR1, GNAZ, GNG10, GNG8, GNRH2, GOLGA6L4, GOLGA8T, GOLT1B, GP9, GPC2, GPC6, GPR153, GPR173, GPR27, GPR63, GPR68, GPR88, GPRIN3, GRB14, GRB7, GREM2, GRIA4, GRIN2B, GRM1, GRM2, GRM5, GRM7, GRP, GSDMB, GTF3A, GUCY1A2, GUK1, GULP1, HAS1, HAS2, HAUS7, HBQ1, HCN3, HCRTR1, HDAC4, HDGFL1, HECTD3, HECW1, HELB, HENMT1, HHLA1, HIC2, HIVEP2, HMSD, HPCA, HROB, HS3ST2, HS3ST4, HS6ST1, HSF4, HTR7, HYAL3, HYAL4, HYCC1, ICA1L, ICAM4, IFT22, IGFBPL1, IGLL5, IGSF21, IGSF3, IL12RB2, IL16, IL1RAP, IL1RAPL2, IL27RA, INAFM1, INHA, INHBA, INMT, INPP4A, INTS12, INTS6L, IPCEF1, IPO4, IQANK1, IQCK, IRAG2, ISLR2, ISM2, ITPRID1, IZUMO1, IZUMO4, JAG2, JAKMIP1, JAM2, JMJD7-PLA2G4B, JPH3, JUP, KCNA4, KCNC3, KCNG1, KCNH3, KCNH4, KCNH5, KCNH7, KCNIP4, KCNJ1, KCNJ5, KCNJ9, KCNK10, KCNK15, KCNK4, KCNK9, KCNMB4, KCNN1, KCNQ3, KCNQ5, KCNS1, KCNT2, KCNV1, KHDRBS2, KHDRBS3, KIAA0319, KIAA0825, KIF16B, KIF17, KIF21B, KIF3C, KIF9, KIFC2, KIRREL1, KIRREL2, KIRREL3, KL, KLF17, KLF6, KLF7, KLF8, KLHDC8A, KLHL1, KLHL31, KLHL4, KLHL41, KLHL8, KLLN, KRT1, KRT19, KRT33B, KRT40, KRTAP5-1, KRTAP9-1, KRTCAP2, L3MBTL1, L3MBTL3, LAMC3, LARGE2, LCN2, LCORL, LDAF1, LDB2, LDLRAD1, LDLRAD2, LDLRAD4, LGI1, LGI4, LGR5, LGSN, LHX2, LILRB3, LIMD2, LIMS2, LIN7A, LINGO1, LINGO2, LIX1, LMNTD2, LMO4, LMO7, LNX2, LOC730098, LORICRIN, LOXL2, LPA, LPCAT1, LPCAT3, LPL, LRFN3, LRFN5, LRG1, LRGUK, LRRC20, LRRC49, LRRC4C, LRRC52, LRRC56, LRRC7, LRRIQ1, LRRIQ3, LRRK1, LRRN3, LRRTM1, LRRTM4, LRTM2, LRTM3, LSAMP, LSM11, LSM3, LTBP4, LTF, LURAP1, LUZP2, LY6E, LY6H, LYPD6, LYPD6B, LYRM1, LYZL1, MACROD2, MAGED4, MAGEH1, MAL2, MAMLD1, MAP6, MAPK13, MAPK15, MARCHF1, MARVELD1, MAST1, MAT1A, MATK, MCHR2, MCM6, MCU, MDGA2, MEA1, MEDAG, MEF2C, MEMO1, METTL21C, MEX3A, MGAT4C, MICAL2, MICU1, MINDY4B, MLIP, MLLT11, MMD, MME, MMP16, MMP17, MMP24, MMP3, MMP7, MORN3, MPO, MPPED1, MRFAP1L2, MRGPRX2, MS4A13, MTARC2, MTFP1, MTTP, MUC15, MUC3A, MUC6, MXRA5, MYBPC2, MYF6, MYH8, MYL3, MYL7, MYLIP, MYO15B, MYO16, MYOCD, MYOM3, MYOT, MYRIP, N4BP3, NAA11, NAB2, NAGS, NALF1, NANOS2, NANOS3, NAV3, NBEA, NBEAL2, NCBP2L, NDUFC2, NECTIN1, NECTIN3, NEIL1, NEK10, NEK2, NELL1, NELL2, NEURL1, NEURL1B, NEUROD1, NEUROD2, NEUROD6, NFE2L3, NGB, NIT2, NKAIN1, NKAIN2, NKPD1, NLGN1, NLGN4X, NLN, NLRP10, NMUR1, NMUR2, NOXO1, NPB, NPHS1, NPM3, NPNT, NPY1R, NR2C2AP, NR2F1, NREP, NRG1, NRG2, NRK, NRN1, NRXN1, NT5C3B, NT5DC3, NT5DC4, NTAN1, NTNG1, NTRK1, NTSR1, NUDCD1, NUDT4, NUMBL, NWD2, NYAP2, OC90, ODF1, OLAH, OOEP, OPN1SW, OPRL1, OPRM1, OR13A1, OR2AJ1, OR2W3, OR7D2, ORAI2, ORC6, OSBPL5, OTOG, OTOGL, OTOS, OVOL2, OXCT1, PABIR2, PADI3, PAK5, PALM3, PATE1, PATJ, PAX3, PBX4, PCDH11X, PCDH11Y, PCDH19, PCED1B, PCP4, PCSK2, PDE4A, PDE4C, PDE9A, PDPN, PDZD7, PDZRN3, PERM1, PEX11G, PFDN5, PGAP3, PGM2, PGM2L1, PHACTR2, PHEX, PHF24, PHLDB2, PIERCE1, PIGZ, PIK3C2G, PITPNM3, PITX3, PKD2L1, PKDCC, PKIA, PLA2G10, PLA2G4D, PLAAT5, PLAGL1, PLCXD2, PLCZ1, PLEKHA6, PLEKHA7, PLEKHG2, PLEKHG4B, PLEKHN1, PLG, PLPPR4, PLPPR5, PLXNA1, PLXNA4, PLXND1, PNMA5, PNMT, POLE4, POLQ, POLR2I, POLR2L, POPDC1, POPDC3, POSTN, POTED, POU2AF2, POU6F2, PPDPF, PPEF1, PPFIBP1, PPM1N, PPP1CA, PPP1R14C, PPP1R17, PPP1R1A, PPP1R3A, PPP2R2C, PPP3CA, PRAF2, PRB2, PRDM8, PRELID3A, PRICKLE2, PRIM2, PRKCB, PRKCG, PRL, PROCA1, PROK2, PROKR2, PROSER2, PRPH, PRPS2, PSG2, PSG3, PTCH2, PTCHD1, PTGFRN, PTH1R, PTH2, PTK7, PTPN13, PTPN2, PTPN7, PTPRB, PTPRD, PTPRK, PTPRQ, PTPRR, PTRHD1, PUS1, PUS7, PWWP3B, PYDC1, QTGAL, R3HDM1, RAB15, RAB23, RAB27B, RABGEF1, RACK1, RAD51AP2, RAET1L, RALYL, RAP1GDS1, RAP2B, RARB, RARG, RASGEF1C, RASIP1, RASL10A, RASL11B, RASSF6, RASSF7, RAVER2, RBM20, RBM24, RBM34, RCBTB2, RDH12, RDH13, RDH8, RECQL4, REEP1, REEP2, REM2, REP15, RERGL, RESP18, RETREG1, RFC3, RFX6, RGS9BP, RHEBL1, RHOV, RILPL2, RIMS1, RIMS4, RIPPLY3, RNF207, RORA, RORB, RPL39L, RPRM, RPRML, RPS14, RPS6KL1, RRAD, RSPH1, RSPH9, RTN1, RTN2, RTN4RL1, RUMY4, RUNX1T1, RXFP1, RYR2, S100A10, S100A6, S100G, SAA4, SACK1F, SACK1H, SAMD3, SAMD5, SARDH, SATB2, SCARF2, SCGB1A1, SCN2A, SCN3A, SCN3B, SCN4A, SCN4B, SCN7A, SCN8A, SCN9A, SDC3, SDK1, SDR39U1, SEMA3A, SEMA6D, SEPTIN11, SEPTIN6, SERTAD2, SETD7, SEZ6L, SFT2D2, SGCG, SGSM1, SH2D3A, SH2D4B, SHANK1, SHANK2, SHF, SHISAL1, SIGLEC6, SKIDA1, SLC10A3, SLC11A2, SLC15A1, SLC16A11, SLC16A2, SLC16A7, SLC17A6, SLC17A7, SLC17A9, SLC1A6, SLC22A23, SLC26A7, SLC26A8, SLC27A3, SLC30A3, SLC34A1, SLC35A1, SLC35D4, SLC35G5, SLC36A2, SLC38A1, SLC38A12, SLC38A4, SLC39A4, SLC39A8, SLC41A2, SLC44A5, SLC5A7, SLC60A1, SLC67A1, SLC68A1, SLC6A15, SLC7A4, SLC8A3, SLC8B1, SLC9B2, SLC9C2, SLFNL1, SLIT2, SLITRK5, SMCO2, SMIM47, SMKR1, SMTNL2, SNAI1, SNAI2, SNN, SNRPD2, SNX32, SNX7, SOWAHA, SOWAHB, SOX30, SPACA9, SPAG17, SPAG4, SPAG6, SPATA18, SPATA33, SPDYE1, SPDYE2, SPDYE2B, SPEF1, SPEG, SPHKAP, SPIB, SPMIP1, SPMIP2, SPMIP8, SPMIP9, SPOCD1, SPP2, SPPL2C, SPRN, SPTA1, SPTBN4, SRPK1, SRSF10, SSTR1, SSTR2, SSX2IP, ST20-MTHFS, ST3GAL6, ST6GAL2, ST6GALNAC5, STAB2, STAC, STAC3, STAP1, STAP2, STK16, STK31, STMN1, STMN2, STMN4, STPG2, STRIT1, STX1A, STX3, SUN1, SURF2, SUSD1, SVBP, SYBU, SYCP1, SYN3, SYNDIG1, SYNE1, SYP, SYT13, SYT17, SYT3, SYT4, SYT5, TACR2, TACR3, TAFA1, TARBP1, TBC1D26, TBC1D30, TBCB, TBXA2R, TC2N, TDO2, TDRD10, TEDC2, TEKT1, TEKT2, TEKTL1, TENM1, TENT5B, TESK2, TESMIN, TEX30, TFAP2D, TFR2, TG, TGFB3, THBS1, THPO, THSD4, TK1, TKTL2, TLL1, TM6SF1, TMC1, TMC2, TMEM102, TMEM108, TMEM120B, TMEM121B, TMEM150C, TMEM160, TMEM163, TMEM171, TMEM191C, TMEM200A, TMEM207, TMEM215, TMEM266, TMEM43, TMEM54, TMEM61, TMEM63C, TMEM67, TMEM8B, TMPRSS6, TMSB15B, TMSB4X, TNFRSF19, TNN, TNPO1, TOMM7, TOP6BL, TOPAZ1, TOX, TP53AIP1, TPTE2, TRABD2A, TRAF5, TRAIP, TRHR, TRIM22, TRIM46, TRIM49D1, TRIM5, TRIM54, TRIM67, TRIM7, TRIM72, TRIM77, TRIOBP, TRIP13, TRPC4, TSHZ3, TSKU, TSPAN14, TSPAN2, TSPAN8, TSPOAP1, TSPYL6, TSTD1, TTC23L, TTC39A, TTC7B, TTC9, TTC9B, TTLL2, TTLL8, TUB, TUBA1B, TUBB8B, TXK, TXNRD1, TXNRD3, TYRP1, UCN3, UFC1, UGT3A2, ULBP1, ULBP2, ULBP3, ULK4, UNC13C, UPP2, UQCRB, UQCRQ, UROC1, USP26, USP43, USP6NL, UST, UXS1, VASH1, VASN, VAT1, VAT1L, VCX3A, VILL, VOPP1, VSIG1, VSTM2B, VSTM2L, VSTM5, VTCN1, VTI1B, VWC2L, WASF1, WDR62, WDR90, WDR97, WFDC10B, WNT10B, WNT4, WNT9A, WSB2, WWC1, XCR1, XKR4, XPO5, XYLT1, YBX1, YBX2, YPEL1, ZBBX, ZBTB18, ZBTB46, ZC2HC1A, ZC3HAV1L, ZCCHC18, ZDHHC12, ZDHHC2, ZDHHC23, ZFR2, ZMYND10, ZNF185, ZNF239, ZNF300, ZNF337, ZNF33B, ZNF385B, ZNF611, ZNF84, ZP2, ZSCAN2, ZSWIM2, ZWILCH, ZWINT
